Paper: PMC12108647
Source: Rummagene, which extracts columns of genes from supplementary tables. Genes are given as human symbols even where the study used another organism, and not in the table's order.

Column: biomolecules-15-00691.nxml-Table_1-Gene
Genes (7): GPX4 HMOX1 SLC7A11 KEAP1 BAX TP53 GAPDH
